Paper: PMC11572013
Source: Rummagene, which extracts columns of genes from supplementary tables. Genes are given as human symbols even where the study used another organism, and not in the table's order.

Column: Beilstein_J_Org_Chem-20-2921-s001.pdf-11-C3
Genes (20): CD82 TBL1XR1 PLAC8 POLR3H NUCLEOLIN C6 C12orf57 POLR3G C4A SUPT20H CNOT11 POLR3E POLR3F MIEN1 C5 BBS9 C7 CDK5RAP1 CKLF C9
